Paper: PMC10663744
Source: Rummagene, which extracts columns of genes from supplementary tables. Genes are given as human symbols even where the study used another organism, and not in the table's order.

Column: main.nxml--Gene_variant
Caption: 3.371, β = 3.291, P = 0.024 in participants with GG and GC genotypes. **Table 5**  Multiple regression results performed using genetic variants and associated physiological or subjective responses (30 healthy young males)CYP2R1GCSLC17A1HFE (C282Y)HFE (H63D)TMPRSS6TFR2TFSLC30A3FADS10.58UCP1FTOTCF7L2APOA2PPARγ2APOA5ABCG8ABCA1ANGPTL3CD36GLUT2NMBADCY5IRS1
Genes (21): ABCA1, ABCG8, ADCY5, ANGPTL3, APOA2, APOA5, CD36, CYP2R1, FADS1, FTO, GC, HFE, IRS1, NMB, SLC17A1, SLC2A2, SLC30A3, TCF7L2, TF, TMPRSS6, UCP1

Column: main.nxml--Gene
Genes (21): ABCA1, ABCG8, ADCY5, ANGPTL3, APOA2, APOA5, CD36, CYP2R1, FADS1, FTO, GC, IRS1, NMB, SLC17A1, SLC2A2, SLC30A3, TCF7L2, TF, TFR2, TMPRSS6, UCP1
